Paper: PMC10290956
Source: Rummagene, which extracts columns of genes from supplementary tables. Genes are given as human symbols even where the study used another organism, and not in the table's order.

Column: 42255_2023_813_MOESM3_ESM.xlsx-SWAT-Adipo-Ligand_ApprovedSymbol
Caption: cells, we conducted differential gene expression analysis comparing cluster 3 and cluster 5 (Fig. **2**)  Ligand-receptor interactions among cells along the differentiation trajectory
Genes (50): ADAM12, ADAM9, APOE, APP, B2M, CALR, CCN1, COL18A1, COL1A1, COL1A2, COL3A1, COL4A1, COL5A1, COL5A2, COL6A1, COL6A2, COL6A3, CXCL12, FBLN1, FBN1, FGF7, FN1, GNAI2, HLA-A, HLA-B, HSPG2, LAMA2, LAMA4, LAMB1, LAMB2, LAMC1, LGALS3BP, LRPAP1, MDK, MFGE8, MMP2, NID1, PDAP1, PKM, PLTP, PSAP, SERPINE2, SERPING1, TFPI, TGFB1, THBS2, TIMP1, TIMP2, VCAN, VIM

Column: 42255_2023_813_MOESM3_ESM.xlsx-SWAT-Adipo-Receptor_ApprovedSymbol
Caption: cells, we conducted differential gene expression analysis comparing cluster 3 and cluster 5 (Fig. **2**)  Ligand-receptor interactions among cells along the differentiation trajectory
Genes (25): ABCA1, APLP2, CANX, CAV1, CD36, CD44, CD63, DDR2, ENG, FGFR1, GPC1, IL17RC, ITGA7, ITGB1, LDLR, LRP1, NCSTN, PDGFRB, PTPRF, RPSA, SDC2, SORT1, TFRC, TGFBR3, VANGL1

Column: 42255_2023_813_MOESM3_ESM.xlsx-SWAT-Adipo-HPMR_Ligand
Caption: cells, we conducted differential gene expression analysis comparing cluster 3 and cluster 5 (Fig. **2**)  Ligand-receptor interactions among cells along the differentiation trajectory
Genes (28): ADAM12, ADAM9, APOE, CALR, CCN1, COL18A1, COL1A1, COL4A1, FGF7, FN1, GNAI2, HLA-A, HSPG2, LAMA2, LAMA4, LAMB1, LAMB2, LRPAP1, MDK, NID1, PDAP1, PKM, PSAP, SERPINE2, SERPING1, TFPI, TGFB1, THBS2

Column: 42255_2023_813_MOESM3_ESM.xlsx-SWAT-Adipo-HPMR_Receptor
Caption: cells, we conducted differential gene expression analysis comparing cluster 3 and cluster 5 (Fig. **2**)  Ligand-receptor interactions among cells along the differentiation trajectory
Genes (20): CD36, CD44, CD63, DDR2, ENG, FGFR1, GPC1, IL17RC, ITGA7, ITGB1, LDLR, LRP1, NCSTN, PDGFRB, PTPRF, RPSA, SDC2, SORT1, TFRC, TGFBR3

Column: 42255_2023_813_MOESM3_ESM.xlsx-Adipo-SWAT-Ligand_ApprovedSymbol
Caption: cells, we conducted differential gene expression analysis comparing cluster 3 and cluster 5 (Fig. **2**)  Ligand-receptor interactions among cells along the differentiation trajectory
Genes (51): ADAM12, ADAM15, ANXA1, APOE, APP, B2M, CALR, CCN1, COL1A1, COL1A2, COL3A1, COL4A1, COL5A1, COL5A2, COL6A1, COL6A2, COL6A3, CXCL12, DCN, EFNB1, FBLN1, FBN1, FGF7, FN1, GNAI2, HAS2, HLA-A, HLA-B, HSP90AA1, HSPG2, LAMA4, LAMB1, LAMB2, LAMC1, LGALS3BP, LPL, LRPAP1, MDK, MFGE8, MMP2, NID1, PDAP1, PKM, PLTP, PSAP, SERPING1, TIMP1, TIMP2, VCAN, VEGFB, VIM

Column: 42255_2023_813_MOESM3_ESM.xlsx-Adipo-SWAT-Receptor_ApprovedSymbol
Caption: cells, we conducted differential gene expression analysis comparing cluster 3 and cluster 5 (Fig. **2**)  Ligand-receptor interactions among cells along the differentiation trajectory
Genes (26): ABCA1, APLP2, CANX, CAV1, CD36, CD44, CD47, CD63, DDR2, EDNRB, EGFR, EPHB6, FGFR1, GPC1, ITGA5, ITGAV, ITGB1, ITGB5, LDLR, LRP1, NRP1, NT5E, PDGFRB, RPSA, SDC2, TFRC

Column: 42255_2023_813_MOESM3_ESM.xlsx-Adipo-SWAT-HPMR_Ligand
Caption: cells, we conducted differential gene expression analysis comparing cluster 3 and cluster 5 (Fig. **2**)  Ligand-receptor interactions among cells along the differentiation trajectory
Genes (25): ADAM12, ADAM15, ANXA1, APOE, CALR, CCN1, COL1A1, COL4A1, EFNB1, FGF7, FN1, GNAI2, HAS2, HLA-A, HSPG2, LAMA4, LAMB1, LAMB2, LRPAP1, MDK, NID1, PDAP1, PKM, PSAP, SERPING1

Column: 42255_2023_813_MOESM3_ESM.xlsx-Adipo-SWAT-HPMR_Receptor
Caption: cells, we conducted differential gene expression analysis comparing cluster 3 and cluster 5 (Fig. **2**)  Ligand-receptor interactions among cells along the differentiation trajectory
Genes (21): CD36, CD44, CD47, CD63, DDR2, EDNRB, EGFR, EPHB6, FGFR1, GPC1, ITGA5, ITGAV, ITGB1, ITGB5, LDLR, LRP1, NRP1, PDGFRB, RPSA, SDC2, TFRC

Column: 42255_2023_813_MOESM3_ESM.xlsx-Adipo-Adipo-Ligand_ApprovedSymbol
Caption: cells, we conducted differential gene expression analysis comparing cluster 3 and cluster 5 (Fig. **2**)  Ligand-receptor interactions among cells along the differentiation trajectory
Genes (47): ADAM12, ADAM15, ADIPOQ, APOE, APP, B2M, CALR, CCN1, COL1A1, COL1A2, COL3A1, COL4A1, COL5A1, COL5A2, COL6A1, COL6A2, COL6A3, CXCL12, FBLN1, FBN1, FGF7, FN1, GNAI2, HAS2, HLA-A, HLA-B, HSPG2, LAMA4, LAMB1, LAMB2, LAMC1, LGALS3BP, LPL, LRPAP1, MDK, MFGE8, MMP2, NID1, PDAP1, PKM, PLTP, PSAP, SERPING1, TIMP1, TIMP2, VCAN, VIM

Column: 42255_2023_813_MOESM3_ESM.xlsx-Adipo-Adipo-Receptor_ApprovedSymbol
Caption: cells, we conducted differential gene expression analysis comparing cluster 3 and cluster 5 (Fig. **2**)  Ligand-receptor interactions among cells along the differentiation trajectory
Genes (24): ABCA1, ADIPOR1, APLP2, CANX, CAV1, CD36, CD44, CD63, DDR2, FGFR1, GPC1, IL17RC, ITGA7, ITGB1, LDLR, LRP1, NCSTN, PDGFRB, PTPRF, RPSA, SDC2, SORT1, TFRC, VANGL1

Column: 42255_2023_813_MOESM3_ESM.xlsx-Adipo-Adipo-HPMR_Ligand
Caption: cells, we conducted differential gene expression analysis comparing cluster 3 and cluster 5 (Fig. **2**)  Ligand-receptor interactions among cells along the differentiation trajectory
Genes (24): ADAM12, ADAM15, ADIPOQ, APOE, CALR, CCN1, COL1A1, COL4A1, FGF7, FN1, GNAI2, HAS2, HLA-A, HSPG2, LAMA4, LAMB1, LAMB2, LRPAP1, MDK, NID1, PDAP1, PKM, PSAP, SERPING1

Column: 42255_2023_813_MOESM3_ESM.xlsx-Adipo-Adipo-HPMR_Receptor
Caption: cells, we conducted differential gene expression analysis comparing cluster 3 and cluster 5 (Fig. **2**)  Ligand-receptor interactions among cells along the differentiation trajectory
Genes (19): ADIPOR1, CD36, CD44, CD63, DDR2, FGFR1, GPC1, IL17RC, ITGA7, ITGB1, LDLR, LRP1, NCSTN, PDGFRB, PTPRF, RPSA, SDC2, SORT1, TFRC

Column: 42255_2023_813_MOESM3_ESM.xlsx-SWAT-SWAT-Ligand_ApprovedSymbol
Caption: cells, we conducted differential gene expression analysis comparing cluster 3 and cluster 5 (Fig. **2**)  Ligand-receptor interactions among cells along the differentiation trajectory
Genes (56): ADAM12, ADAM9, ANXA1, APOE, APP, B2M, CALR, CCN1, COL18A1, COL1A1, COL1A2, COL3A1, COL4A1, COL5A1, COL5A2, COL6A1, COL6A2, COL6A3, CXCL12, DCN, EFEMP1, FBLN1, FBN1, FGF7, FN1, GNAI2, HLA-A, HLA-B, HSP90AA1, HSPG2, LAMA2, LAMA4, LAMB1, LAMB2, LAMC1, LGALS3BP, LRPAP1, LTBP3, MDK, MFGE8, MMP2, NID1, PDAP1, PKM, PLTP, PSAP, SERPINE2, SERPING1, TFPI, TGFB1, THBS2, TIMP1, TIMP2, VCAN, VEGFB, VIM

Column: 42255_2023_813_MOESM3_ESM.xlsx-SWAT-SWAT-Receptor_ApprovedSymbol
Caption: cells, we conducted differential gene expression analysis comparing cluster 3 and cluster 5 (Fig. **2**)  Ligand-receptor interactions among cells along the differentiation trajectory
Genes (29): ABCA1, APLP2, CANX, CAV1, CD109, CD36, CD44, CD47, CD63, DDR2, EDNRB, EGFR, ENG, FGFR1, GPC1, ITGA5, ITGAV, ITGB1, ITGB5, LDLR, LRP1, NRP1, NT5E, PDGFRB, RPSA, SDC2, TFRC, TGFBR2, TGFBR3

Column: 42255_2023_813_MOESM3_ESM.xlsx-SWAT-SWAT-HPMR_Ligand
Caption: cells, we conducted differential gene expression analysis comparing cluster 3 and cluster 5 (Fig. **2**)  Ligand-receptor interactions among cells along the differentiation trajectory
Genes (29): ADAM12, ADAM9, ANXA1, APOE, CALR, CCN1, COL18A1, COL1A1, COL4A1, FGF7, FN1, GNAI2, HLA-A, HSPG2, LAMA2, LAMA4, LAMB1, LAMB2, LRPAP1, MDK, NID1, PDAP1, PKM, PSAP, SERPINE2, SERPING1, TFPI, TGFB1, THBS2

Column: 42255_2023_813_MOESM3_ESM.xlsx-SWAT-SWAT-HPMR_Receptor
Caption: cells, we conducted differential gene expression analysis comparing cluster 3 and cluster 5 (Fig. **2**)  Ligand-receptor interactions among cells along the differentiation trajectory
Genes (23): CD36, CD44, CD47, CD63, DDR2, EDNRB, EGFR, ENG, FGFR1, GPC1, ITGA5, ITGAV, ITGB1, ITGB5, LDLR, LRP1, NRP1, PDGFRB, RPSA, SDC2, TFRC, TGFBR2, TGFBR3

Column: 42255_2023_Article_813.pdf-10-HEBP2; 42255_2023_Article_813.pdf-10-HEBP2_1
Genes (7): AOC3, CAV2, CD36, CEBPA, CYB5A, MT-ND6, PDLIM1

Column: 42255_2023_Article_813.pdf-10-HEBP2_2
Genes (6): AOC3, CAV2, CD36, CEBPA, CYB5A, PDLIM1

Column: 42255_2023_Article_813.pdf-10-HEBP2_3
Genes (5): AOC3, CAV2, CD36, CEBPA, PDLIM1

Column: 42255_2023_Article_813.pdf-10-HEBP2_4
Genes (8): AOC3, CAV2, CD36, CEBPA, CTSK, CYB5A, MT-ND6, PDLIM1

Column: 42255_2023_Article_813.pdf-11-FABP4_FABP5; 42255_2023_Article_813.pdf-11-FABP4_FABP5_1; 42255_2023_Article_813.pdf-11-FABP4_FABP5_2; 42255_2023_Article_813.pdf-11-FABP4_FABP5_3
Genes (28): ACACB, ACSL1, ADIPOQ, ADIRF, AGPAT2, AGT, AQP7, CDKN2C, CHI3L2, CIDEC, CRYAB, DBI, DGAT2, DLAT, FASN, GPAM, GPD1, LGALS12, LPL, MEST, PLAAT3, PLIN1, PLIN4, PNPLA2, PRKAR2B, PRXL2A, RBP4, VKORC1L1

Column: 42255_2023_Article_813.pdf-11-Unnamed_5
Genes (29): ACACB, ACSL1, ADIPOQ, ADIRF, AGPAT2, AGT, AQP7, CDKN2C, CHI3L2, CIDEC, CRYAB, DBI, DGAT2, DLAT, FASN, G0S2, GPAM, GPD1, LGALS12, LPL, MEST, PLAAT3, PLIN1, PLIN4, PNPLA2, PRKAR2B, PRXL2A, RBP4, VKORC1L1

Column: 42255_2023_Article_813.pdf-12-CTSK_DCN; 42255_2023_Article_813.pdf-12-CTSK_DCN_1; 42255_2023_Article_813.pdf-12-CTSK_CTSKDCN; 42255_2023_Article_813.pdf-12-CTSK_DCN_2; 42255_2023_Article_813.pdf-12-DCN
Genes (30): CCN5, CD59, CEBPD, CLDN11, COL1A1, COL1A2, COL3A1, CRLF1, CTHRC1, DAB2, DPP4, FBLN1, FGF7, GALNT15, GAS6, GPNMB, HTRA1, IFITM3, MGP, MXRA8, PDK4, PLPP3, PRRX1, REV3L, SFRP2, SOD2, SPON2, TGFBI, WIPI1, ZFP36L2

Column: 42255_2023_Article_813.pdf-12-CTSK_DCN_3
Genes (31): BASP1, CCN5, CD59, CEBPD, CLDN11, COL1A1, COL1A2, COL3A1, CRLF1, CTHRC1, DAB2, DPP4, FBLN1, GALNT15, GAS6, GPNMB, HTRA1, IFITM3, IGFBP4, MGP, MXRA8, PDK4, PLPP3, PRRX1, REV3L, SFRP2, SOD2, SPON2, TGFBI, WIPI1, ZFP36L2

Column: 42255_2023_Article_813.pdf-12-CTSKDCN
Genes (31): CCN5, CD59, CEBPD, CLDN11, COL1A1, COL1A2, COL3A1, CRLF1, CTHRC1, DAB2, DPP4, FBLN1, FGF7, GALNT15, GAS6, GPNMB, HTRA1, IFITM3, MGP, MMP2, MXRA8, PDK4, PLPP3, PRRX1, REV3L, SFRP2, SOD2, SPON2, TGFBI, WIPI1, ZFP36L2
